Paper: PMC9941055
Gene lists read by software from the paper's tables and supplementary files (Rummagene). Names were converted to human gene symbols, whatever the organism studied; row order is not kept.

Column: mmc2.xlsx-Patients_with_urine_cytology-ID
Caption: Supplementary Table S2
Genes (19): FAU, HTR1E, PSMD1, RPS13, RPS15, RPS16, RPS17, RPS18, RPS19, RPS20, RPS21, RPS23, RPS24, RPS25, RPS26, RPS27, RPS28, RPS29, RPS5
